Paper: PMC5016575
Source: Rummagene, which extracts columns of genes from supplementary tables. Genes are given as human symbols even where the study used another organism, and not in the table's order.

Column: AMS-12-27012.nxml--Gene
Caption: which have been reported to contain polymorphic variants associated with obesity in Mexican children (**Table I**)  Studied candidate genes associated with obesityABCA1ADIPOQADIPOR1ADIPOR2ADRB1APOA4ATRNCALCRFTOGHRLINSIG2INSRLEPLEPRMC3RPPAR-αPPAR-γUCP1PPAR-γ-C1-αSORT1
Genes (17): ABCA1, ADIPOQ, ADIPOR1, ADIPOR2, ADRB1, APOA4, ATRN, CALCR, FTO, GHRL, INSIG2, INSR, LEP, LEPR, MC3R, SORT1, UCP1
